Paper: PMC11737041
Source: Rummagene, which extracts columns of genes from supplementary tables. Genes are given as human symbols even where the study used another organism, and not in the table's order.

Column: v1.xml-Table_3-Cmpd
Genes (9): HDAC11, HDAC2, HDAC3, HDAC4, HDAC5, HDAC6, HDAC7, HDAC8, HDAC9
